Paper: PMC8357146
Gene lists read by software from the paper's tables and supplementary files (Rummagene). Names were converted to human gene symbols, whatever the organism studied; row order is not kept.

Column: pone.0255915.s007.xlsx-Sheet1-S5_Table_Expression_fold_changes_of_58_genes_with_respect_to_adjacent_normal_samples_that_showed_stage-wise_upregulated_in_TCGA-STAD
Caption: Out of these, 58 genes showed a stage-wise increasing trend in expression fold change (**S5 Table**)  Expression fold changes of 58 genes with respect to adjacent normal samples that showed stage-wise upregulated in TCGA-STAD.(XLSX)  Click here for additional data file
Genes (58): ADAM12, ASPN, BORA, CBFB, CCSAP, CCT6A, CD80, CMTM1, COL10A1, COL22A1, COL8A1, COLGALT1, CXCL9, DKK2, DPY19L1, ECT2, F2R, FMNL2, HAPLN3, HTRA4, IDO1, IGFL2, INHBA, ITGA11, ITGBL1, LRRN4, MANEAL, MMS22L, MORC4, MTHFD1L, MUC5B, NALCN, NEMP1, NHS, NUDCD1, NUP155, NUP62CL, NXPH4, OBI1, PARP14, PRKCG, PRRX1, PVR, RBL1, RFWD3, SGO2, SLC39A10, SLC5A2, SNX10, STAMBPL1, STAT1, STC2, TBC1D30, TRIM46, UBD, UTS2, XPOT, ZNF525
